Paper: PMC11787101
Gene lists read by software from the paper's tables and supplementary files (Rummagene). Names were converted to human gene symbols, whatever the organism studied; row order is not kept.

Column: 262_2024_3935_MOESM3_ESM.xlsx-List_of_DEGs-Unnamed_6
Genes (1620): A1BG, ABCB1, ABHD17A, ABI1, ABI3, ABLIM1, ABRACL, ABTB1, ACAA2, ACAP1, ACAT1, ACAT2, ACIN1, ACOT7, ACP5, ACTB, ACTG1, ACTL6A, ACTN1, ACTN4, ACTR2, ACTR3, ADAM8, ADGRE5, ADGRG1, ADH5, ADRB2, ADRM1, ADSL, AFF3, AGTRAP, AHCY, AHNAK, AIF1, AIP, AK2, AKAP13, ALDOA, ALKBH7, ALOX5AP, ANAPC11, ANAPC15, ANKRD10, ANKRD30BL, ANP32A, ANP32B, ANP32E, ANTXR2, ANXA1, ANXA11, ANXA2, ANXA2R, ANXA4, ANXA5, ANXA6, AOAH, AP2S1, AP3S1, APMAP, APOBEC3C, APOBEC3G, AQP3, ARF5, ARHGAP25, ARHGAP30, ARHGAP45, ARHGAP9, ARHGDIA, ARHGDIB, ARHGEF1, ARHGEF6, ARID4B, ARID5A, ARID5B, ARL4C, ARL6IP1, ARL6IP6, ARMH1, ARPC1B, ARPC2, ARPC3, ARPC5, ARPC5L, ARRB2, ASCL2, ASF1B, ASPM, ATAD2, ATAD5, ATF7IP2, ATG3, ATM, ATOX1, ATP1B3, ATP5F1A, ATP5F1B, ATP5F1C, ATP5IF1, ATP5MC1, ATP5MC2, ATP5MC3, ATP5MF, ATP5MG, ATP5MJ, ATP5PB, ATP5PF, ATP5PO, ATP6V1D, AURKA, AURKAIP1, AURKB, B2M, BACH2, BANF1, BARD1, BATF, BAX, BAZ1B, BBLN, BCL11B, BCL2L12, BEX3, BFAR, BIN2, BIRC3, BIRC5, BLM, BLOC1S1, BOLA3, BRCA1, BRCA2, BRD7, BRK1, BTG1, BTG2, BUB1, BUB3, BUD31, BZW1, BZW2, C11orf98, C12orf57, C12orf75, C1QBP, C1orf162, C1orf21, CACYBP, CALM1, CALM2, CALM3, CALR, CAMK4, CANX, CAP1, CAPG, CAPZA1, CAPZB, CARD16, CARD8, CARHSP1, CARS1, CASP3, CAST, CAV1, CBLB, CBX3, CBX5, CCDC167, CCDC28A, CCDC34, CCL3, CCL4, CCL4L1, CCL5, CCM2, CCNA2, CCNB1, CCNB2, CCNG2, CCR10, CCR4, CCR6, CCR7, CCSER2, CCT2, CCT3, CCT4, CCT5, CCT6A, CCT7, CCT8, CD160, CD2, CD244, CD247, CD248, CD27, CD28, CD300A, CD320, CD38, CD3D, CD3G, CD4, CD40LG, CD44, CD5, CD52, CD53, CD55, CD59, CD6, CD63, CD69, CD7, CD70, CD74, CD81, CD82, CD84, CD8A, CD8B, CD96, CD99, CDC123, CDC20, CDC25B, CDC42EP3, CDC42SE1, CDC45, CDC6, CDCA2, CDCA3, CDCA4, CDCA5, CDCA7, CDCA8, CDK1, CDK2, CDK2AP2, CDK4, CDKN1B, CDKN2A, CDKN3, CDT1, CEBPD, CEMIP2, CENPA, CENPE, CENPF, CENPH, CENPK, CENPM, CENPN, CENPP, CENPU, CENPW, CEP55, CEP78, CERK, CES1, CFAP20, CFL1, CHAF1A, CHAF1B, CHCHD1, CHCHD10, CHCHD2, CHCHD5, CHD4, CHEK1, CHI3L2, CHST12, CIAO2A, CIAO2B, CIP2A, CISD1, CISD2, CISD3, CKAP2, CKAP2L, CKAP5, CKLF, CKS1B, CKS2, CLDND1, CLEC11A, CLEC2B, CLEC2D, CLIC1, CLIC3, CLSPN, CLTA, CMC1, CMIP, CMTM6, CMTM7, CNIH1, CNN2, CNPY3, CNTRL, COLQ, COMMD4, COPE, COPS3, CORO1A, CORO1B, COTL1, COX17, COX20, COX5A, COX5B, COX6A1, COX6B1, COX6C, COX7A2, COX7B, COX8A, COXFA4, CPNE1, CREM, CRIP1, CRIP2, CRTAM, CRTC3, CSK, CSNK2B, CSRNP1, CSRP1, CST7, CSTB, CTLA4, CTNNAL1, CTSA, CTSB, CTSC, CTSD, CTSH, CTSW, CUTA, CX3CR1, CXCR3, CXCR4, CXCR5, CXCR6, CYB5B, CYBA, CYC1, CYCS, CYRIB, DBF4, DBI, DBNL, DCP2, DCPS, DCTN3, DCTPP1, DCXR, DDB2, DDIT4, DDRGK1, DDX17, DDX39A, DECR1, DEF6, DEK, DENND2D, DEPDC1B, DERA, DGKA, DHFR, DHRS4L2, DHRS7, DHX15, DLGAP5, DNAJB1, DNAJB11, DNAJC1, DNAJC15, DNAJC9, DNMT1, DNPH1, DOK2, DPP4, DRAP1, DSN1, DSTN, DTHD1, DTL, DTYMK, DUSP1, DUSP2, DUSP4, DUSP6, DUT, DYNC2I2, DYNLL1, DYNLRB1, DYNLT2B, E2F2, E2F3, EBNA1BP2, EBP, ECH1, EEF1A1, EEF1B2, EEF1G, EFHD2, EID1, EIF2S1, EIF2S2, EIF3A, EIF3E, EIF3G, EIF3I, EIF4A3, EIF4EBP1, EIF4H, EIF5A, ELAVL1, ELF1, ELMO1, ELOB, ELOC, ELOVL5, EML4, EMP3, ENO1, ENY2, EOMES, EPB41, EPHB6, EPHX2, EPSTI1, ERH, ERN1, ESCO2, ETFA, ETFB, ETS1, EVI2B, EVL, EWSR1, EXOSC8, EXOSC9, EZH2, EZR, F2R, F5, FABP5, FAM107B, FAM111B, FANCI, FANK1, FAS, FBL, FBXO5, FCER1G, FCGR3A, FCMR, FCRL3, FCRL6, FDFT1, FDPS, FEN1, FGFBP2, FGFR1OP2, FGR, FH, FHIT, FIBP, FKBP11, FKBP1A, FKBP3, FLNA, FLT3LG, FOS, FOSL2, FOXP1, FOXP3, FTH1, FUT7, FXYD2, FXYD5, FYB1, FYN, G3BP2, G6PD, GABARAP, GABARAPL1, GABARAPL2, GAPDH, GATA3, GBP1, GBP2, GBP5, GCHFR, GDI2, GGCT, GGH, GID8, GIMAP2, GIMAP4, GIMAP5, GIMAP7, GINS2, GLG1, GLRX, GLRX3, GLUL, GMCL1, GMFG, GMNN, GMPS, GNG2, GNG5, GNLY, GNPTAB, GOT2, GPI, GPKOW, GPR171, GPR183, GPR65, GPSM3, GPX1, GPX7, GRB2, GRK2, GRK5, GSTK1, GSTO1, GSTP1, GTF2A2, GTF2H5, GTF3A, GTF3C1, GTF3C6, GTSE1, GUK1, GYG1, GYPC, GZMA, GZMB, GZMH, GZMK, GZMM, H1-2, H1-3, H1-4, H1-5, H2AC11, H2AC12, H2AC13, H2AC14, H2AC16, H2AC17, H2AC4, H2AC8, H2AJ, H2AX, H2AZ1, H2AZ2, H2BC12, H2BC9, H3-3A, H3C10, H3C2, H3C3, H3C4, H3C7, H3C8, H4C3, H4C6, HACD1, HACD3, HACD4, HADH, HAPLN3, HAT1, HAUS1, HAUS4, HAVCR2, HBS1L, HCST, HDAC1, HDDC2, HELLS, HIGD1A, HINT1, HINT2, HIRIP3, HJURP, HLA-B, HLA-C, HLA-DMA, HLA-DPA1, HLA-DPB1, HLA-DQA1, HLA-DQA2, HLA-DQB1, HLA-DRA, HLA-DRB1, HLA-DRB5, HMGA1, HMGB1, HMGB2, HMGB3, HMGN1, HMGN2, HMGN3, HMMR, HMOX1, HNRNPA2B1, HNRNPA3, HNRNPAB, HNRNPC, HNRNPD, HNRNPF, HNRNPLL, HNRNPM, HNRNPR, HNRNPU, HOPX, HPCAL1, HPGD, HPRT1, HSBP1, HSD17B10, HSH2D, HSP90AA1, HSP90AB1, HSP90B1, HSPA1A, HSPA5, HSPB1, HSPD1, HSPE1, HYCC1, IBTK, ICAM2, ID2, ID3, IDH2, IER2, IFI16, IFI27L1, IFI27L2, IFI30, IFITM1, IFITM2, IFITM3, IFNGR1, IFT25, IGBP1, IKBKE, IKZF2, IKZF3, IL10, IL10RA, IL10RB, IL16, IL18RAP, IL2RA, IL2RB, IL32, IL6R, IL6ST, IL7R, ILF2, ILF3, ILK, IMMT, IMPDH2, INPP4B, IQGAP1, IRAG2, IRF1, IRF7, ISG15, ISG20, ITGA4, ITGAE, ITGAL, ITGAM, ITGAX, ITGB1, ITGB1BP1, ITGB2, ITGB3BP, ITM2C, JAML, JAZF1, JPT1, JUN, JUNB, KDELR2, KDM5A, KGD4, KIAA0232, KIF11, KIF15, KIF20B, KIF22, KIF23, KIF2C, KIFC1, KIR2DL1, KIR2DL3, KIR2DS4, KIR3DL1, KIR3DL2, KLRB1, KLRC1, KLRC2, KLRC3, KLRC4, KLRD1, KLRF1, KLRG1, KLRK1, KNL1, KPNA2, KPNB1, KXD1, LAG3, LAGE3, LAIR2, LAMTOR2, LAMTOR5, LAP3, LAT, LAT2, LAYN, LBR, LCK, LCP1, LDHA, LDHB, LDLRAD4, LDLRAP1, LEF1, LEPROTL1, LGALS1, LGALS3, LGALS9, LGALS9C, LIG1, LIMA1, LIMD2, LIME1, LIMS1, LITAF, LMNA, LMNB1, LPCAT1, LPXN, LRBA, LRIG1, LRR1, LRRC59, LRRFIP1, LRRN3, LSM2, LSM3, LSM4, LSM5, LSM7, LSP1, LST1, LTB, LTK, LUC7L3, LY6E, LYAR, LYN, LYST, MACROH2A1, MAD1L1, MAD2L1, MAD2L2, MAGOH, MAGOHB, MAL, MAML2, MANF, MAP2K3, MAP3K8, MAPK1, MATK, MBP, MCCC2, MCL1, MCM10, MCM2, MCM3, MCM4, MCM5, MCM6, MCM7, MCUB, MCUR1, MDH1, MDH2, MDM4, ME1, MEA1, MGAT4A, MGST2, MICOS10, MIF, MIS18BP1, MKI67, MMADHC, MND1, MPC2, MPG, MPP1, MRPL11, MRPL12, MRPL13, MRPL14, MRPL16, MRPL17, MRPL18, MRPL22, MRPL23, MRPL27, MRPL28, MRPL37, MRPL4, MRPL41, MRPL51, MRPL52, MRPL53, MRPL57, MRPS12, MRPS15, MRPS16, MRPS18C, MRPS34, MRPS6, MRPS7, MS4A1, MSH6, MSN, MT1E, MT1F, MT1X, MT2A, MTCH2, MTHFD1, MTHFD2, MTSS1, MX1, MYB, MYBL1, MYBL2, MYC, MYH9, MYL12A, MYL12B, MYL6, MYL6B, MYO1F, MYO1G, MZT1, N4BP2L2, NAA38, NAA50, NABP2, NAP1L1, NAP1L4, NASP, NBDY, NCAPD2, NCAPD3, NCAPG, NCAPG2, NCAPH, NCF4, NCKAP1L, NCOA1, NCOR2, NCR1, NCR3, NDC80, NDFIP1, NDUFA11, NDUFA12, NDUFA13, NDUFA2, NDUFA6, NDUFA7, NDUFA9, NDUFAB1, NDUFB1, NDUFB10, NDUFB11, NDUFB2, NDUFB3, NDUFB4, NDUFB5, NDUFB6, NDUFB7, NDUFB8, NDUFB9, NDUFS2, NDUFS3, NDUFS6, NDUFS7, NDUFS8, NDUFV1, NDUFV2, NEK7, NELFCD, NELL2, NFATC1, NFKBIA, NHERF1, NHP2, NIBAN1, NIN, NINJ1, NKG7, NME2, NMI, NOA1, NONO, NOP10, NOP56, NOP58, NOSIP, NPDC1, NPM1, NR1D1, NR4A2, NRBP1, NRIP1, NRM, NSD2, NSG1, NT5C, NT5E, NUCB2, NUCKS1, NUCLEOLIN, NUDC, NUDCD2, NUDT1, NUDT21, NUDT5, NUF2, NUP37, NUSAP1, NUTF2, OAS1, OASL, OAZ1, OCEL1, OCIAD2, ODF2L, OGDH, OGT, OIP5, OPTN, ORC6, OSBPL5, OSTC, OSTF1, OXCT1, OXNAD1, P4HB, PA2G4, PABPC1, PACS1, PACSIN1, PAFAH1B3, PAICS, PAK2, PARK7, PARP1, PARP8, PARVG, PASK, PATL2, PAXX, PBXIP1, PCED1B, PCLAF, PCMT1, PCNA, PDCD4, PDCD5, PDCD6, PDE3A, PDE3B, PDE4D, PDIA3, PDIA6, PDLIM1, PELI1, PFDN6, PFKL, PFN1, PGAM1, PGK1, PGM2L1, PHACTR2, PHB1, PHB2, PHF11, PHF19, PHLDA1, PHPT1, PI16, PID1, PIK3AP1, PIK3IP1, PIM2, PIN1, PIP4K2A, PITPNC1, PKM, PKMYT1, PLAAT3, PLAAT4, PLAC8, PLCB1, PLEK, PLEKHF1, PLIN2, PLK1, PLP2, PMAIP1, PMVK, PNISR, PNP, POC1A, POLA2, POLD2, POLD3, POLD4, POLE3, POLR1D, POLR1H, POLR2E, POLR2H, POLR2K, POLR2L, POLR3K, POMP, POP4, POP7, POU2AF1, POU2F2, PPA1, PPIA, PPIB, PPIF, PPIH, PPM1G, PPP1CA, PPP1CC, PPP1R12B, PPP1R15A, PPP1R18, PPP2CA, PPP2R2B, PPP4C, PRC1, PRDM1, PRDM8, PRDX1, PRDX2, PRDX3, PRDX5, PRELID1, PREX1, PRF1, PRKCH, PRKDC, PRNP, PROK2, PRPF19, PRR11, PRSS23, PSMA1, PSMA2, PSMA3, PSMA4, PSMA5, PSMA6, PSMA7, PSMB1, PSMB10, PSMB2, PSMB3, PSMB4, PSMB6, PSMB7, PSMB8, PSMB9, PSMC1, PSMC2, PSMC3, PSMC4, PSMC5, PSMD1, PSMD11, PSMD13, PSMD14, PSMD2, PSMD3, PSMD4, PSMD7, PSMD8, PSME2, PSME3IP1, PSMG1, PSMG2, PTBP1, PTGDR, PTGES3, PTMA, PTMS, PTP4A2, PTPN6, PTPRC, PTPRCAP, PTPRE, PTPRJ, PTTG1, PVRIG, PYCARD, PYHIN1, PYM1, R3HDM4, RAB11A, RAB11FIP1, RAB18, RAB27A, RAB29, RAB37, RAB5IF, RABEP1, RAC1, RAC2, RACGAP1, RAD21, RAD23B, RAD51, RAD51AP1, RAD51C, RALA, RALY, RAN, RANBP1, RAP1B, RAP1GDS1, RASA2, RASGRP2, RASSF1, RASSF5, RBBP4, RBBP7, RBBP8, RBIS, RBM17, RBM3, RBM4, RBM8A, RBMS1, RBX1, RCAN3, RCSD1, RFC2, RFC4, RFC5, RGCC, RGS1, RGS10, RHOA, RHOC, RHOG, RHOH, RIPOR2, RNASEH2A, RNASEH2B, RNASEH2C, RNASET2, RNF10, RNF181, RNF19A, RNF213, RNF214, RNPS1, ROMO1, RORA, RORC, RPA1, RPA3, RPL10, RPL10A, RPL11, RPL12, RPL13, RPL18, RPL18A, RPL19, RPL22, RPL22L1, RPL24, RPL26L1, RPL29, RPL3, RPL30, RPL32, RPL34, RPL35A, RPL36, RPL36A, RPL37, RPL38, RPL39, RPL39L, RPL4, RPL5, RPL7, RPL8, RPL9, RPLP0, RPLP1, RPLP2, RPN1, RPS12, RPS13, RPS14, RPS16, RPS18, RPS20, RPS21, RPS23, RPS25, RPS27A, RPS27L, RPS28, RPS29, RPS3A, RPS4X, RPS4Y1, RPS5, RPS6, RPS8, RPS9, RPTOR, RRM1, RRM2, RRP7A, RTKN2, RTN3, RTN4, RTP4, RTRAF, RUNX2, RUNX3, RUVBL1, RUVBL2, RWDD4, S100A10, S100A11, S100A4, S100A6, S100B, S1PR4, S1PR5, SAC3D1, SAE1, SAMD3, SAMD9, SAMHD1, SARAF, SARNP, SASH3, SAT1, SATB1, SCAMP2, SCP2, SDCBP, SDF2L1, SDHA, SEC11A, SEC13, SEC61B, SELENOH, SELENOK, SELL, SELPLG, SERBP1, SERF2, SERINC5, SESN1, SESN3, SESTD1, SET, SF3A2, SF3B2, SF3B4, SF3B6, SFPQ, SFXN1, SGO1, SGO2, SGTB, SH2D1A, SH2D1B, SH2D2A, SH3BGRL, SH3BGRL3, SH3YL1, SHCBP1, SHMT1, SHMT2, SIRPG, SIT1, SIVA1, SKA2, SKAP1, SKAP2, SLA2, SLAMF1, SLAMF6, SLAMF7, SLBP, SLC15A4, SLC1A5, SLC25A11, SLC25A3, SLC25A46, SLC25A5, SLC40A1, SLC43A3, SLC4A10, SLC5A3, SLFN5, SLIRP, SMARCE1, SMC1A, SMC2, SMC3, SMC4, SMCHD1, SMCO4, SMIM43, SMS, SNRNP200, SNRNP25, SNRNP40, SNRPA, SNRPA1, SNRPB, SNRPC, SNRPD1, SNRPD3, SNRPE, SNRPF, SNRPG, SNX17, SNX5, SNX9, SOD1, SP110, SPC24, SPC25, SPCS3, SPINT2, SPN, SPOCK2, SPON2, SPTBN1, SQOR, SRA1, SRGN, SRP68, SRP9, SRSF10, SRSF11, SRSF2, SRSF3, SRSF7, SSBP1, SSH2, SSNA1, SSR3, SSRP1, STAM, STARD3NL, STAT1, STING1, STIP1, STK16, STK17A, STK26, STMN1, STOM, STOML2, SUB1, SUCLG1, SUMO1, SUMO2, SUMO3, SUPT16H, SUSD3, SVBP, SYNCRIP, SYNE1, SYNE2, SYNGR1, SYNRG, SYPL1, SYTL2, SYTL3, TACC3, TAF15, TAGAP, TAGLN2, TALDO1, TAP1, TBC1D1, TBC1D10C, TBC1D4, TBX21, TC2N, TCEA1, TCEA3, TCF19, TCF7, TCP1, TENT5C, TESC, TESPA1, TEX14, TFDP1, TFDP2, TFPT, TGFB1, TGFBR2, TGFBR3, THEM4, THEMIS, THOC3, TIGIT, TIMD4, TIMELESS, TIMM10, TIMM13, TIMM17A, TIMM8B, TIMP1, TIPE2, TK1, TKT, TLE1, TLE5, TLK1, TLN1, TMBIM6, TMEM106C, TMEM123, TMEM131L, TMEM167A, TMEM204, TMEM256, TMEM258, TMIGD2, TMPO, TMSB10, TMSB4X, TMX1, TNFAIP3, TNFAIP8, TNFRSF18, TNFRSF1B, TNFRSF25, TNFRSF4, TNFSF10, TOMM22, TOMM5, TOP1, TOP2A, TOPBP1, TOX, TPGS2, TPI1, TPM3, TPM4, TPP1, TPP2, TPR, TPRKB, TPST2, TPT1, TPX2, TRA2B, TRABD2A, TRADD, TRAF3IP2, TRAF3IP3, TRAF5, TRAPPC1, TRAT1, TRIB2, TRIM69, TRIP13, TRMT112, TRNAU1AP, TROAP, TRPS1, TSEN54, TSHZ2, TSPAN15, TSPAN2, TSPO, TTC38, TTC39C, TTN, TUBA1B, TUBA1C, TUBA4A, TUBB, TUBB4B, TUBG1, TUFM, TWF2, TXK, TXN, TXN2, TXNDC17, TXNIP, TXNL1, TYMS, TYROBP, U2AF1, U2AF2, UAP1, UBB, UBE2A, UBE2C, UBE2F, UBE2I, UBE2L3, UBE2N, UBE2S, UBE2T, UBL5, UBLCP1, UBXN11, UBXN4, UCK2, UCP2, UFD1, UGP2, UHMK1, UHRF1, UNG, UQCC2, UQCR10, UQCRC1, UQCRC2, UQCRFS1, UQCRH, UQCRQ, URM1, USP1, USP11, USP15, UTRN, VAMP5, VASP, VBP1, VCL, VCP, VDAC1, VDAC3, VIM, VPS29, VRK1, WASHC3, WDR1, WDR76, WDR83OS, WIPF1, XBP1, XCL1, XCL2, XRCC5, XRCC6, YBX1, YBX3, YEATS4, YPEL3, YWHAB, YWHAE, YWHAH, YWHAQ, YWHAZ, ZAP70, ZBTB16, ZBTB32, ZBTB38, ZC2HC1A, ZDHHC12, ZEB2, ZFP36, ZFP36L1, ZFP36L2, ZNF683, ZNF706, ZWINT, ZYX

Column: 262_2024_3935_MOESM4_ESM.xlsx-SABR-Unnamed_4
Genes (23): BTG2, CD69, CD8B, CHI3L2, CX3CR1, CXCR4, DUSP1, FOS, GZMB, GZMK, JUN, KLF2, KLF6, LTB, MT2A, NFKBIA, PPP1R15A, RGS1, RPS2, TBX21, TNFAIP3, TSC22D3, ZFP36

Column: 262_2024_3935_MOESM4_ESM.xlsx-icSABR-Unnamed_4
Genes (18): CCL4, CCL4L1, CD81, DUSP1, FOS, HBB, HLA-DRB5, IFITM1, IFITM2, IFITM3, JUN, JUND, LAIR2, MT-ATP8, RBM38, RPS26, UBALD2, ZFP36L2

Column: 262_2024_3935_MOESM6_ESM.xlsx-CD8_TE_cells_post-SABR-Unnamed_6
Genes (93): ABI3, ADGRE5, ADGRG1, AOAH, AQP3, BTG1, BTG2, C1orf162, CAMK4, CCL4L1, CCR7, CD27, CD28, CD69, CD82, CD8A, CD8B, CHI3L2, CNN2, CORO1B, COTL1, CST7, CX3CR1, CXCR3, CXCR4, CYBA, DUSP1, EFHD2, FCRL6, FGFBP2, FGR, FLT3LG, FOS, FXYD5, GNLY, GPR183, GPX1, GZMB, GZMH, GZMK, GZMM, HINT1, IFITM2, IFITM3, IL7R, JUN, KLRD1, LDHB, LEF1, LEPROTL1, LGALS3, LIMS1, LTB, MAL, MCUB, MT2A, NFKBIA, NKG7, NOSIP, OXNAD1, PABPC1, PCNT, PLEK, PLP2, PRF1, PRSS23, PTMS, RCAN3, RGCC, RGS10, RNASET2, RPL11, RPL5, RPL8, RPLP0, RPLP1, RPS13, RPS8, SARAF, SELL, SUSD3, TBX21, TCF7, TIMP1, TMEM123, TNFAIP3, TPT1, TSPO, TTC38, TYROBP, VIM, ZBTB38, ZFP36

Column: 262_2024_3935_MOESM6_ESM.xlsx-CD8_TE_cells_post-icSABR-Unnamed_6
Genes (73): ABHD17A, ANKRD30BL, AQP3, CAPNS1, CCR7, CD27, CD28, CD7, CD81, CD82, CD8B, CNN2, COL6A2, COTL1, CXCR3, EEF1G, EFHD2, FCGR3A, FCMR, FCRL6, FGFBP2, FOS, GPR183, GZMB, GZMH, GZMK, HINT1, HLA-DQA2, HOPX, IL7R, ITGB1, ITM2A, JUNB, KLRB1, KLRC4, KLRD1, KLRG1, LAIR2, LDHB, LEF1, LEPROTL1, LGALS1, LIMD2, LIMS1, LTB, MAL, MYBL1, NELL2, NOSIP, PABPC1, PATL2, PDE3A, PPP2R5C, PROK2, PRSS23, PTMS, PTP4A2, RCAN3, RPL13, RPLP1, RUNX3, SARAF, SELL, SIRPG, SSBP3, TBX21, TCF7, TGFB1, TMEM123, TRAT1, YPEL3, ZEB2, ZNF683
